Paper: PMC10726868
Gene lists read by software from the paper's tables and supplementary files (Rummagene). Names were converted to human gene symbols, whatever the organism studied; row order is not kept.

Column: ACEL-22-e14006-s001.docx-3-Biomarker
Caption: Characteristics of the study population, including **1**  Data S1. Supporting Information  Click here for additional data file
Genes (16): TNFRSF1A, GDF15, MPO, SERPINE1, TNFRSF1B, IL7, MMP9, SPP1, CCL5, ADAMTS13, SOST, MMP2, ICAM1, VEGFA, MMP7, MMP1

Column: ACEL-22-e14006-s001.docx-3-Alias
Caption: Characteristics of the study population, including **1**  Data S1. Supporting Information  Click here for additional data file
Genes (17): CCL11, VEGFA, TNF, ICAM1, TNFRSF1B, MMP9, CCL2, SOST, AGER, ADAMTS13, CXCL1, INHBA, SPP1, CCL18, MMP2, PLAUR, PDGFB

Column: ACEL-22-e14006-s001.docx-4-Biomarker; ACEL-22-e14006-s001.docx-5-Biomarker
Caption: Characteristics of the study population, including **1**  Data S1. Supporting Information  Click here for additional data file
Genes (17): ADAMTS13, GDF15, SPP1, TNFRSF1B, TNFRSF1A, CCL5, VEGFA, SERPINE1, MMP1, CCL2, ICAM1, MMP9, MPO, IL7, MMP2, MMP7, SOST

Column: ACEL-22-e14006-s001.docx-8-Biomarker
Caption: Characteristics of the study population, including **1**  Data S1. Supporting Information  Click here for additional data file
Genes (17): TNFRSF1B, MMP9, SPP1, MMP1, MPO, ADAMTS13, IL7, TNFRSF1A, SERPINE1, CCL5, MMP2, PLAUR, VEGFA, GDF15, SOST, MMP7, ICAM1

Column: ACEL-22-e14006-s001.docx-9-Unnamed_0
Caption: Characteristics of the study population, including **1**  Data S1. Supporting Information  Click here for additional data file
Genes (10): CCL2, MMP7, MMP1, MMP9, GDF15, ADAMTS13, MMP2, IL7, ICAM1, MPO

Column: ACEL-22-e14006-s001.docx-10-Unnamed_0
Caption: Characteristics of the study population, including **1**  Data S1. Supporting Information  Click here for additional data file
Genes (16): CCL2, SPP1, CCL5, ADAMTS13, TNFRSF1B, TNFRSF1A, GDF15, MPO, MMP1, SOST, MMP7, ICAM1, IL7, SERPINE1, MMP9, MMP2
